Paper: PMC11374944
Gene lists read by software from the paper's tables and supplementary files (Rummagene). Names were converted to human gene symbols, whatever the organism studied; row order is not kept.

Column: 12672_2024_1287_MOESM1_ESM.xlsx-S1-Gene
Genes (252): ABHD2, ABHD3, ABI3, ACTG1, ADGRG1, AHSA1, ALOX5AP, ANKRD37, AOAH, AP3S1, APMAP, APOBEC3G, AREG, ARPC5L, ASL, ATF3, ATP1B3, B3GNT7, BAG3, BANF1, BCL2A1, BEX4, BIN2, BPGM, BSG, BST2, BTG2, C1orf21, C1orf56, CACYBP, CASP3, CCDC69, CCL3, CCL3L3, CCT4, CD160, CD247, CD300A, CD38, CD63, CD7, CD83, CDC42SE1, CEBPD, CEMIP2, CEP78, CHMP1B, CHORDC1, CHST12, CKS2, CLDND1, CLIC3, CLK1, CMC1, CNOT2, CST7, CTSD, CTSW, CYB5B, CYCS, DBI, DEDD2, DENND2D, DHRS3, DNAJA1, DNAJA4, DNAJB1, DNAJB4, DNAJB6, DOK2, DUSP1, DUSP10, DYNLL1, EFHD2, EIF3G, ERGIC1, FCER1G, FCGR3A, FCRL6, FGFBP2, FGR, FKBP4, FOSL2, FOXO3, GADD45B, GFOD1, GNG2, GNLY, GSAP, GSN, GSTP1, GZMA, GZMB, GZMH, GZMM, H2AJ, HAVCR2, HELZ, HMGN2, HMGN3, HOPX, HSH2D, HSP90AA1, HSP90AB1, HSPA1A, HSPA1B, HSPA4, HSPA6, HSPA8, HSPB1, HSPD1, HSPE1, HSPH1, ICAM1, IER2, IER5, IFITM1, IFITM2, IFITM3, IFNG, IFRD1, IGFBP7, IL16, IL2RB, INPP5D, IRAG2, IRF1, IRF8, IRS2, ITGB2, JMJD6, KDM6B, KLF2, KLRB1, KLRC1, KLRC2, KLRD1, KLRF1, LAIR2, LAT2, LITAF, LMNB1, LPCAT1, MAFF, MAP2K3, MAP3K8, MAPK1, MAPRE2, MATK, MCTP2, METRNL, MIDEAS, MKNK2, MOB3A, MOB4, MRPL18, MRPS6, MXD1, MYO1F, MYOM2, N4BP2L1, NARF, NEU1, NFKB1, NFKBIA, NFKBID, NKG7, NR4A1, NR4A2, NUCB2, NUDC, OFD1, OSTF1, PAXX, PILRB, PIP4K2A, PLAAT4, PLAC8, PLCG2, PLEK, PLIN2, PMAIP1, POLR1F, POLR2G, PPP1R15A, PPP1R18, PRF1, PRKACB, PRR7, PTGDR, PTPN12, PTPN2, PTPN4, PTPRE, PYHIN1, RAB11FIP1, RAC2, RANBP2, RAP1B, RBM39, REL, RGS2, RHOB, RHOC, S1PR5, SAMD3, SASH3, SERPINH1, SERTAD1, SFT2D1, SH2D1B, SLA2, SLC15A4, SLC16A3, SLC5A3, SLFN13, SPART, SPON2, SQSTM1, SRGN, SRSF3, STARD3NL, STIP1, STMN1, STX11, TCP1, TES, TFDP2, THEMIS2, TLE1, TMEM141, TMEM71, TMIGD2, TNFSF14, TPI1, TPST2, TSC22D1, TTC38, TUBB, TXK, TYROBP, UAP1, UBB, UBE2F, UPP1, VPS37B, XBP1, XCL2, YES1, ZBTB16, ZC3H12A, ZFAND2A

Column: 12672_2024_1287_MOESM1_ESM.xlsx-S2-gene
Genes (298): ABCC1, ADORA1, ADORA2B, ALDH3A1, ANKFN1, ANKRD1, ANLN, ANO9, ARL14, ARNT2, B4GALNT3, BARX1, BCAT1, BHLHE41, BIRC7, C12orf75, C1orf116, C6orf132, CA9, CABYR, CACNG4, CAPN6, CAPN8, CBX2, CCDC74A, CCL26, CD177, CDC20, CDCP1, CDR2L, CENPA, CEP55, CFTR, CHGA, CHIT1, CHODL, CHST4, CIP2A, CLDN10, CLEC2L, CNKSR1, COL11A1, COL9A2, COLEC12, COXFA4L2, CPA2, CRABP2, CRHBP, CRLF2, CRYBB1, CRYGS, CSF3R, CTAG2, CTHRC1, CTSE, CTSV, CTTNBP2, CTXN1, CXCL1, CXCL5, CXCL6, CYP26B1, DBN1, DEPDC1B, DMBT1, DNER, DNM1, DSG2, EFNA5, EGLN3, ELOVL7, ENO2, EPO, EPS8L1, EPS8L3, EREG, FABP6, FABP7, FAM133A, FAM178B, FCGBP, FCGR3B, FDCSP, FERMT1, FHOD3, FKBP10, FLNC, FMNL2, FOLR1, FOXJ1, FRAS1, FUT3, FZD1, FZD7, G6PD, GCNT1, GCNT3, GDF2, GJB3, GNRH2, GOLGA7B, GPRIN2, GULP1, HAMP, HAVCR1, HHIPL2, HOXB13, HSPA6, HTR1D, HTR3A, IBSP, IGF2BP3, IGSF3, IL11, IL4I1, IQANK1, ITGA2, ITGA3, ITGB4, ITPR3, KCNJ16, KIF23, KIF2C, KIF3C, KIRREL2, KRT17, KRT20, KRT80, LAMB3, LAMC2, LAMP5, LARP6, LIF, LIN28B, LPAR2, LRP12, LRP4, LYPD6B, MACIR, MAEL, MAGEA8, MAGEB2, MAGEC2, MATN3, MCOLN3, MELTF, MGAM2, MITF, MLLT3, MMP1, MMP10, MMP12, MMP24, MMP7, MMP9, MPP3, MSC, MTCL1, MTMR7, MUC1, MUC15, MYBL2, MYEOV, MYH4, NBL1, NCEH1, NEB, NECTIN4, NEFH, NEIL3, NEURL3, NR0B1, NRCAM, NXPH4, OGN, OLFM4, OLR1, OXTR, PAGE1, PAGE2, PAGE2B, PAQR5, PF4V1, PFKFB3, PFKFB4, PFKP, PFN2, PIMREG, PITX1, PKIB, PKM, PKP3, PLAU, PLAUR, PLBD1, PLCD3, PLEKHB1, PLPP2, PMAIP1, PNCK, POF1B, POPDC3, PPP1R14C, PPP1R14D, PRAME, PROM1, PROM2, PRR11, PRSS16, PRSS2, PRSS21, PRSS22, PTHLH, RAB27B, RASGEF1A, RBP2, RCOR2, RFPL4B, RHOV, RTL1, S100A11, S100A2, S100A3, S100A6, S100A8, S100A9, SAPCD2, SCRN1, SCTR, SEC14L6, SEL1L3, SGPP2, SH2D3A, SHCBP1, SIX2, SLC16A3, SLC1A5, SLC22A15, SLC2A1, SLC2A5, SLC30A3, SLC34A2, SLC35F2, SLC38A1, SLC38A5, SLC4A11, SLC52A3, SLC6A8, SLC7A11, SLFN13, SMIM22, SNCAIP, SPDEF, SPHK1, SPINK4, SPINT1, SPP1, SPTSSB, SRPX2, STC2, SULT2B1, SV2A, SYT13, SYT8, TCN1, TFF1, TFF2, TGFB2, TMC5, TMEM132A, TMEM156, TMEM158, TNFAIP6, TNFRSF11A, TNFRSF11B, TNFRSF9, TNNT1, TPBG, TRIM54, TRIP13, TRNP1, TTC39A, TUBA3C, TUSC3, UAP1L1, UBASH3B, UCHL1, UGT1A10, UNC13D, USH1C, VEPH1, VLDLR, VTCN1, WNT6, ZG16B, ZNF239, ZNF486, ZPLD1
